Paper: PMC10314886
Source: Rummagene, which extracts columns of genes from supplementary tables. Genes are given as human symbols even where the study used another organism, and not in the table's order.

Column: 12672_2023_735_MOESM3_ESM.xlsx-Suppl_Table_2-Unnamed_1
Caption: Supplementary file3 (xlsx 89 KB)
Genes (515): FNDC1 CXCL2 TP53INP1 VAT1 HAPSTR1 NAPB COL5A3 FECH ZNF239 VENTX BMPR1A YY1AP1 SCD ADRA2C IGFBP6 SLC7A5 PPP1R9B EGFL7 MIER1 FKBP1A NOP53 CMAS HLA-DRB1 HFE SLC6A15 RHPN2 PRRT3 SLC23A1 OLIG2 AREG NSUN2 RBM26 SULT2B1 KCNJ11 PRPS1 RMDN1 CEMIP MMUT GRIK2 VWA5A LRRC8A ATOX1 NDUFB6 SLC43A3 MAGOH JUP BCLAF1 ARID2 PLCE1 SYDE1 LPCAT4 MTO1 PACRGL FABP5 TMEM107 HLA-A SEPTIN11 ZNF107 ORC4 FRAS1 DDX10 SYNCRIP GOLGA8A GBF1 SLPI RGCC GNPDA1 CD209 NFIB CFAP97 CNTNAP1 UBE2D3 RRP1 POT1 DGCR6L MCPH1 DOK5 BCAR3 PLD2 DYNLL2 TRUB1 CIP2A SEPTIN9 C1S CCN1 PPP1R2 SEL1L VPS13A HRG ACSL3 PTCD2 SEZ6L2 COX5A MYT1 ASH1L ANXA1 KIF26B RFC4 GOLGA1 SH3PXD2B MAN1A2 TASOR SPIB CYFIP2 TMEM39B PDZD2 PLOD2 PER3 ETS2 ZNF713 PPP1CB MOB1A SMAD1 AHR USP40 CDK10 CIMAP3 ZSCAN31 SLC7A4 PHKG2 SEMA3C NCLN BTG1 DDX5 ESRP1 RARA KIAA1143 CHI3L1 SEC61A1 USP38 DAZL MS4A1 RPL13 GEMIN8 TUBB6 VEGFA TMCC1 MYCBP2 GLS AOAH TUBGCP2 TMEM167A TOR1A TTC19 FGFR3 CRHR1 LRP12 RFXAP PPP2R3A RNF13 DLAT ODC1 LDAH SERPINA4 OCRL ANXA13 TRPM2 MTMR9 BCL2 BUB1B SOD2 KLHDC9 MT1G YLPM1 PTGS2 ANKRD16 KCNMB3 WSB1 NEDD4 CHTOP CYLD HES2 ELAC1 GALNT3 ELK4 SLC25A11 ITGB8 DIPK2A MSRB3 ZSCAN26 SLC6A3 ABHD17B WDR27 TUBA1A RSAD2 PALM2AKAP2 CD109 BANF2 CCS LYPD5 RPS28 ACYP2 PHF14 CAMSAP2 TNC SCRG1 MORF4L2 NPHP1 GRIK4 DYNC1LI2 XRN1 ENG MTMR4 COQ8B ERC1 UHRF1 NDRG3 PMS1 SERPINB1 STAT4 WNK3 RPS19BP1 MRPS27 GPRASP2 DLGAP4 MAFG POM121 NIPA2 SETDB1 CHST15 SPTAN1 GLUD1 GNAS PRKD1 GPT2 ETFA ZNF516 B3GNT3 RANBP6 ELP4 H2AC13 PIWIL2 NUCLEOLIN PSMB5 ZNF549 TRIM4 ZNF558 GLCCI1 RPL23 FUT4 RABEP1 RPS6KA3 PAGE4 ECHDC2 CDH4 SMARCA2 GIT2 TFAP2B BEX2 SULT1A4 PGAM5 MTRR BDH2 C9orf153 PCDH10 SZT2 PAQR9 PAX6 COBL KLHL20 LRP1B ZC3H14 SNX1 DPCD CCDC14 LSS PREX1 ATF1 ITGB1BP1 MT2A CCNE2 KDM4C SEC14L2 STOX2 SLC20A1 CSTA INCENP RPP38 SH3BP2 SFTPB ZNF395 PIK3R4 DSG3 NBPF1 IFITM3 H2BC21 TNFAIP8 KSR1 RFX5 CYYR1 LRATD1 UBE2Q2 BTBD3 PHC3 YME1L1 PLA2G4B IFT27 NECTIN1 ZMYND11 VAPA UBE3A PPA1 HCAR2 LEPR TLX2 PLA2R1 CCDC88A FLRT3 ADSS2 NASP KIAA1217 UQCRFS1 WDR47 DCAF6 MYBL2 ASS1 ARHGAP32 LSM7 CD5 EDIL3 KANK1 SNX24 FAM234A PDSS1 CCM2L SOX6 MEIS2 RAD50 GRM5 TLR3 GYPB SULT1C2 NR6A1 GZF1 ERAP1 ROBO1 PHLDB2 PLA2G5 COL17A1 AMIGO2 FBXW2 DCX SRSF10 CDC42EP3 ADCY8 RUNX1T1 RHBDD2 LASP1 GPR35 CYP4F3 SDF2 AKR1C2 PMEL ECE1 PKNOX1 POLK SPART AGFG1 PSD3 SEC22B CCNC ACSS2 ITSN2 SF3A3 SRCAP CRISPLD1 DTWD2 WWC2 PTPN9 PPM1K GOLGA2 MYOF SLC26A1 PPARD SLC35F5 TNP2 SREK1 PEMT ALOX5 PCBP3 TMEM18 FEZ2 LRP11 ALDH3A1 QTMAN SORL1 ASAP1 SFRP2 NDUFAF2 ASF1B TECRL TRAT1 MAP3K3 ATP6V0E1 MRPS6 TBC1D2B NID1 PSMB4 PRDM4 NSMCE1 CLIC2 RNF121 NR2F2 ZNF793 CST3 GLYATL1 KLHL7 GLB1 HOXB7 DHRS7B TLCD5 HLA-DQB1 PATJ LONRF1 MAF GATAD2A SATB2 LTN1 DCUN1D4 PIP4K2A CD22 RHOBTB3 PI3 SLC29A2 EBPL PARVG NRXN2 EGLN1 SPRY3 VEZF1 KLK13 EPS8L2 PRPF40A SMAD6 LTBP1 CRABP2 CTBP1 THOC7 FXYD3 PPL ZZZ3 ENTR1 KCNH2 COL4A5 EIF2B2 RCAN1 PHF20 ANKRD26 NDFIP2 EFCAB14 MMP9 CAND2 CCL25 CLMP ERG28 PRRC2A LNPK WDR25 CHST3 JDP2 MRPS30 SLC45A1 NDUFS4 VCAM1 FLG TIA1 SLC7A2 WDR7 GMEB1 SPECC1 SAMD11 SHISA4 AVPR1A METTL17 PPM1A CNR2 VCF1 NFYA C1QC IFITM1 HMGB3 LIPA RNASE4 CDK5RAP2 AGPAT5 CARF SAA2 FLT3LG ITPR2 SLC15A2 EIF4EBP1 PLCB1 KLF4 CREBBP MAN2B2 ST6GALNAC2 SETD4 RAB22A SETD7 PIAS2 TH SIGMAR1 INTS7 NUSAP1 CCL27 ZNF423 ARPP21 M6PR MT1M TBC1D9 CYB561D1 CD47 HNRNPDL SAAL1 PRKACA

Column: 12672_2023_735_MOESM2_ESM.docx-0-Supplementary_Table_1_Primer_information
Caption: Supplementary file2 (docx 28 KB)
Genes (9): STAT4 PI3 COL4A6 DSG3 CCN1 CYLD PTGS2 PDLIM7 CDH4
